Gene lists read by software from the paper's tables and supplementary files (Rummagene). Names were converted to human gene symbols, whatever the organism studied; row order is not kept.

Genes (15): KCNK1, KCNK4, KCNK10, KCNK18, KCNK5, KCNK7, KCNK9, KCNK2, KCNK3, KCNK17, KCNK13, KCNK15, KCNK6, KCNK16, KCNK12
Column: v1.xml-Table_1-Human_orthologous_genes

Paper: PMC11269526
